Paper: PMC12082889
Gene lists read by software from the paper's tables and supplementary files (Rummagene). Names were converted to human gene symbols, whatever the organism studied; row order is not kept.

Column: 12935_2025_3801_MOESM7_ESM.xlsx-Table_S1-Supplemental_Table_1_Fibrogenesis-related_genes_included_in_this_study
Genes (78): ACE2, ADAM12, AGER, AGT, AGTR2, AKT1, ANGPT1, APLN, ARG1, BMP7, CASP3, CCL21, CCN2, CCR1, CCR5, CHI3L1, COL1A1, CUX1, CXCL12, ELN, ENTPD1, EPAS1, ERCC1, FGF2, GREM1, HDAC6, HFE, HIF1A, HSPB1, ID1, IFNG, IGFBP7, IL6, ILK, ITGB1, KCNN4, LEP, LOXL1, LRAT, MAPK8, MECP2, MFGE8, MMP10, NOS2, NOX1, NOX4, NRP1, NRP2, PDGFB, PDGFRB, PIN1, POSTN, PPARG, PTGER2, PTK2, RAC1, RACK1, RBP1, RPLP2, SKIL, SLC8A1, SMAD3, SMAD7, SULF1, TAP1, TAP2, TGFB1, TGFBI, TIMP3, TNC, TNFRSF1A, TNFRSF1B, TRPM7, VEGFA, VTN, WNT5B, XPC, ZNF267

Column: 12935_2025_3801_MOESM7_ESM.xlsx-Table_S3-Supplemental_Table_3_28_DEFRGs_obtained_by_intersecting_DEGs_and_FRGs
Genes (28): ADAM12, AGER, AGT, AGTR2, APLN, BMP7, CCL21, CCN2, CCR1, CCR5, COL1A1, CXCL12, ENTPD1, GREM1, HIF1A, IFNG, KCNN4, LRAT, NRP1, NRP2, POSTN, SULF1, TAP1, TGFB1, TGFBI, TNFRSF1B, VEGFA, VTN
